Paper: PMC10046480
Gene lists read by software from the paper's tables and supplementary files (Rummagene). Names were converted to human gene symbols, whatever the organism studied; row order is not kept.

Column: cancers-15-01832.nxml--Immune_Biomarker
Caption: Seven unique alleles were identified across three studies (**Table 8**)  Genetic polymorphisms associated with cSCC in the immunosuppressedHERC2OCA2IRF4SLC45A2Upstream ofRP1163E5.6,FBXO25, andOR4F2
Genes (9): POMC IL17A AIM2 CD276 IDO1 HAVCR2 NGF CD274 PDCD1LG2
